Paper: PMC8183939
Source: Rummagene, which extracts columns of genes from supplementary tables. Genes are given as human symbols even where the study used another organism, and not in the table's order.

Column: JCLA-35-e23791-s006.xlsx-Table_S5-Table_S5_related_to_supplemental_figure_3_-_Commomly_DEGs_between_GSE68086_and_GSE89843
Caption: localized tumor‐educated platelets, whereas 13 DEGs in the metastatic tumor‐educated platelets (Figure S3, Table **S5**)  Table S5  Click here for additional data file
Genes (72): RNF213 CWF19L2 YLPM1 LMBR1 ANKRD36B RBM25 HERC3 CCDC88B LTBP3 ANKRD26 FBL FMNL1 PLXNB3 ASPSCR1 LY6E ACAP1 RPSA MAP4K1 PSTPIP1 ARHGAP9 IARS1 RRBP1 SNRNP70 SRRM2 KIF22 RPS4Y1 FKBP2 MDN1 ATG16L2 PPT1 PGGHG LUC7L3 CARMIL2 ANKRD13D MYO15B DYSF BST2 MICAL1 PAXX NDUFV1 BDP1 NFKB2 RSL24D1 FASTK SSBP4 RBM6 TRPV2 SAMD14 LTB NADSYN1 PARP10 LUC7L MPHOSPH8 NLRP1 POLRMT TTN CD69 ANKRD36 PRAM1 MIIP CENATAC DGAT1 IRF3 TSHZ2 SFSWAP DMAP1 FAM193B ALAS2 SSRP1 ANKRD36C EHBP1L1 NICOL1

Column: JCLA-35-e23791-s006.xlsx-Table_S5-Unnamed_1
Caption: localized tumor‐educated platelets, whereas 13 DEGs in the metastatic tumor‐educated platelets (Figure S3, Table **S5**)  Table S5  Click here for additional data file
Genes (19): PRSS50 NELL2 HPSE COL6A3 HBD LAMB2 ABCA7 IFITM3 TYMP WASF1 LGALS3BP STAB1 IFI27 TCIRG1 CDK5RAP3 TPM2 SLC38A1 CRYM LTF

Column: JCLA-35-e23791-s006.xlsx-Table_S5-Unnamed_2
Caption: localized tumor‐educated platelets, whereas 13 DEGs in the metastatic tumor‐educated platelets (Figure S3, Table **S5**)  Table S5  Click here for additional data file
Genes (11): KLHDC8B ARL2 DEFA3 FCGR2A MS4A1 MAOB CA1 IGFBP2 ZNF346 MMP1 KLHL35

Column: JCLA-35-e23791-s002.xlsx-Table_S4-Table_S4_related_to_Figure_2_C-_Differentially_expressed_mRNAs_between_healthy_donor_platelets_and_metastasitic_lung_cancer_educated_platelets
Caption: 234 platelet samples from healthy controls, including 39 up‐regulated and 10 down‐regulated genes (Table **S4**)  Table S4  Click here for additional data file
Genes (44): RBMXL1 MMP1 MAOB KLHL35 SLC25A39 MAGOHB STAB1 NOMO1 IFI6 NICOL1 CRYM CDK5RAP3 C1orf87 DEFA3 TYMP AGL WASF1 MS4A1 IFITM3 CCDC88B HBD TCIRG1 LGALS3BP NELL2 ABCA7 TBL1X IGFBP2 HPSE TPM2 LAMB2 SLC38A1 APLP2 LTF HSD17B3 COL6A3 PRSS50 ALAS2 IFI27 CA1 SMPD1 ARL2 KLHDC8B ZNF346 FCGR2A

Column: JCLA-35-e23791-s007.xlsx-Table_S3-Table_S3_related_to_Figure_2B_-_Differentially_expressed_mRNAs_between_healthy_donor_platelets_and_early_localized_lung_cancer_educated_platelets
Caption: 234 platelet samples from healthy controls; 117 were up‐regulated and 47 down‐regulated genes (Table **S3**)  Table S3  Click here for additional data file
Genes (152): ANKRD36 CA1 DIMT1 WASF1 STK26 PRAM1 LAMB2 SAMD14 CPNE4 ARHGAP9 RPSA CRYM LTB KIF22 FMNL1 YLPM1 PRSS50 DYSF MIIP PAXX MX1 MAP3K7CL RBM25 LGALS3BP RBM6 MAP4K1 GASK1A TPM2 MYL4 HDAC8 SNRNP70 BET1 EHBP1L1 NADSYN1 IFI27 FBL NMD3 FAM193B ITGB3BP TRAPPC2 NLRP1 LTBP3 RBM22 HDAC9 SEC24D MEST MDN1 SRRM2 CDK5RAP3 LUC7L3 NFKB2 ASPSCR1 SSBP4 IREB2 ATG16L2 CD163 IFITM3 CADM2 RPS4Y1 LY6E ANKRD36C PSMB4 TAOK1 CCDC159 SSRP1 C1orf87 CD69 TRPV2 KSR1 MAN2C1 BAG6 ANKRD26 POLRMT CARMIL2 IRF7 HBD SLC6A5 FASTK SLC25A39 PSTPIP1 NDUFV1 PLEKHA1 PGGHG CENATAC AGL DGAT1 KMT5B BDP1 INTS1 PLXNB3 SLC11A1 MAGOHB NBEAL2 IFI44 PIK3AP1 IRF3 IFI6 HERC3 NICOL1 MTMR6 NOMO1 SLC38A1 DMAP1 BST2 FKBP5 NELL2 SFSWAP PPT1 HK3 FKBP2 HPSE CCDC88B ZNF438 PARP10 ARAP1 ANKRD36B ALAS2 GSDMD STAB1 HSD17B3 ACAP1 ANKRD13D TYMP ABCA7 LMBR1 TTN RRBP1 CWF19L2 EML3 MICAL1 TCIRG1 MYO1G TRABD MYO15B LTF MPHOSPH8 EDC4 EIF2S3 CBX7 COL6A3 SMPD1 RNF213 BAZ2A LUC7L TSHZ2 LRCH4 LONRF1 CRELD1 GSTA1 IARS1 SLC75A1 RSL24D1

Column: JCLA-35-e23791.nxml--Types
Caption: we analyzed the microarray data of GSE68068 and GSE89843. Using fold change (FC) ≥ **1**  Consistent altered DEGs in the localized or/and metastatic tumor educated plateletsLRRC75A‐AS1SAMD14ALAS2C4orf48PARP10EHBP1L1DYSFNELL2IFITM3MS4A1
Genes (27): HPSE IFI27 LTF TYMP SSBP4 LGALS3BP MAOB DEFA3 ZNF346 CD69 CRYM IGFBP2 KLHL35 PRSS50 RSL24D1 KLHDC8B SLC38A1 LAMB2 COL6A3 TPM2 MMP1 HERC3 CA1 WASF1 IARS1 ARL2 PPT1

Column: JCLA-35-e23791.nxml--Down
Genes (9): SAMD14 EHBP1L1 ALAS2 MS4A1 NELL2 IFITM3 PARP10 DYSF NICOL1
